Paper: PMC12721125 (part 28 of 164)
Source: Rummagene, which extracts columns of genes from supplementary tables. Genes are given as human symbols even where the study used another organism, and not in the table's order.

Column: peerj-13-20467-s006.xlsx-c5_go_v2023_2_Hs_symbols-Unnamed_74
Genes (1800): FBN1, CCT8, GPR65, HCK, RTN4, ANK3, OSR2, SLC20A2, KCNIP3, DSC2, PMAIP1, UBQLN1, BLTP3B, HLA-DRB3, HMGB2, NAPB, SOD3, GET3, MANSC4, STX4, SLC25A5, HKDC1, MAP3K7, SYT1, SLC60A2, CXCL16, IVD, ENTPD7, CDH4, PTGES, METTL3, UNC45A, GDF2, DSCAM, NLRP3, LIMD1, IGF1R, ARF1, DGCR8, NDST4, LSM7, SYK, CIB1, NPPA, CYB5R5, RDX, ANGPT1, LRIT3, PLBD2, BRPF1, CBFB, DGKG, SPCS3, ZC3H12A, FETUB, PAGR1, CLTC, SEC13, AIPL1, APH1B, DAG1, PLA2G2D, APOE, CXCL9, IL4, P2RX7, IKBKG, CCDC141, NOL3, SYT7, CTNNB1, CIITA, ELANE, IFT122, SASH3, CCM2, RBPJ, SORBS3, ENPP6, SUMO4, PCK2, IL1B, NOTCH2, PPFIA3, GDI2, GPX1, OOEP, EDN1, SMO, SIRT6, NPY2R, SHLD2, APOL6, IL33, HIC1, OTOP3, TIMELESS, GABRQ, AP2B1, FOXO4, VPS26A, DACT2, CLDN3, TLR4, NAIP, BMP4, CSNK2A1, KLK6, HINFP, CPNE6, RPS7, MYL1, IMMP2L, ERI1, CAPZA1, FEZ2, PLSCR2, APBA3, ATN1, CAMK2G, MPZL2, APPL1, AUTS2, F2RL3, ATG16L2, ANKRD23, GALR2, UGT8, RAC1, CTSG, GPHRA, RUVBL1, APOH, RAB11FIP5, LYZ, BRD4, HADH, GATA3, CAMK2B, PUM1, NAA50, NKX2-6, SLC25A22, FPR2, DHX35, FSTL1, BAG4, MAPK13, PYGB, INSL5, LTBR, HNF1B, CD3D, TBC1D17, CEP55, CHRNE, GRN, ANPEP, MEOX2, CXCR2, CD40, SCLT1, ELAVL4, TOM1L2, SIRT7, NMT1, NKX2-1, CER1, HERPUD1, PKP2, CNR1, DNM1L, HTR1B, THRB, ASS1, COA3, RAMP3, CLEC4G, CDC7, NF1, MICA, GABRP, CBX4, CHD8, FADS3, ARG1, SYT10, EXOC1, NF2, ATP5F1A, CIB2, MALL, DNAH14, LUZP1, CCR6, AREG, SERPING1, STK11, FCHSD2, NCK1, SLC35C1, NAPEPLD, FGF16, FN1, TARBP2, ENPP2, RBM15, HLA-DMB, SUN2, RPL30, MED22, KLK3, CKAP5, TNFSF14, STMP1, RGS4, TRIM10, RANGAP1, ATP5PD, FOLR2, DEFB1, CD79A, VIM, NRAS, PIK3CD, CD101, CHN1, LRRC8E, EIF4E3, PAK2, EIF4ENIF1, IRAK4, CD55, RPL22, AP3B1, RUVBL2, ATP13A5, DNAL1, NPC2, NGF, CCN1, SETD3, TGFBR1, DMC1, DUSP1, ISL1, PHOX2B, STAT1, CYP1A1, ATP9A, DCSTAMP, MAPK3, CXCR4, TRIB3, PLA2G1B, ENKD1, FUT4, ATP5F1D, ZNF322, SLC1A5, PIGB, TRMT112, LIPE, EFEMP2, ATXN1L, HSPD1, TAL1, SLC17A8, ACSM3, CNTN1, IDNK, ZNF207, PER3, PWWP2B, ELK3, LHX1, ZNRF3, CD81, MET, TASL, SPATA2, BZW1, MRPS28, TMEM119, RBMS2, APOBEC3B, H3-7, CR2, BCL7A, PPP1CA, TMEM204, PCSK1N, TMEM9, CLC, CAPN10, PTK2B, BHMT, PIK3R1, GAP43, ATP2A1, CCDC88A, HUS1B, IFITM2, REST, ZNF366, CHRNA2, CYP1B1, LGALS9B, ATP8A1, GSTM3, TRMT10C, MPV17L2, ASB2, LGI1, DCAF16, DLL1, SYT4, MST1, EXTL1, SIGLEC16, CCNB1, GCLC, MTM1, EPRS1, SHH, FBXO2, GLUD1, PPP2R1A, PMEL, EGR1, IL18BP, ATP6V1B1, STIM1, KRTAP3-2, FGF20, TEAD3, EXOC2, GSTO1, LYPLA1, KDR, HES1, OSBPL7, CLDN6, STAT3, OLIG2, PRKCE, SKA1, TGM2, NFKBID, GAS6, MECP2, IKZF3, CCNE1, CHMP1A, CD14, IL20RA, MIEF1, CCNL1, ARHGAP27, SMAD2, INVS, PINX1, AGO2, MKS1, ITCH, CD177, ATAD2, INTS13, SMARCB1, DTX2, TCF7L2, BCL2, TBX18, LAMP2, TBX1, G6PC2, HSF1, MPP1, CDH1, HNRNPA1, CITED2, CSF3R, CSNK1G1, N4BP1, CAPN3, CDA, NPR2, CCR2, VAMP8, NCBP3, HDAC6, SLC6A13, SLC1A6, HSD17B10, NOTCH1, TBX20, BCL10, APOC3, CXCL13, SYT15, OR10G9, PCSK6, GNPAT, IL10, GPR35, DOCK11, ORM1, ARL6IP1, SLC2A1, CARMIL1, FOXF2, RARG, EMILIN3, MAPK1, RGN, TADA3, LRRC15, CDH2, ATP2B4, C2, CXCL12, SETD2, PRDX6, ATG9B, INTS7, HPSE, HIF1A, SCAMP2, LGR4, PKD2, NDUFB5, WDR1, GTF2E1, ANGPT2, MYC, GRAMD1B, MT-ND6, SLC4A3, DLG5, NDUFB4, HIRA, SAMHD1, BTG2, ZFR2, ZFP36L1, PANO1, KRT84, CCDC91, CALM3, ESAM, HOXD10, FOS, TTC7A, SETBP1, EPAS1, FMN1, KCNA6, ANK2, ITK, GAD2, PRKACA, EVX1, FBXO7, LONP2, ID1, JUP, EZR, IL13RA2, MFSD8, MNDA, GFI1, FADS1, LEO1, ZNF521, IGF2, FMO2, APH1A, MYPN, SYT11, ANKRD1, DDX17, UGT1A4, PSMC6, SDCBP, CDC20, INO80, CNIH2, GSDMD, LIAT1, FASN, GML, SPRED3, PRKAG1, NACC2, ARL8A, DAB2, ZHX3, NUP93, CNN2, BST1, ARHGEF11, BDNF, RHOA, POLDIP2, CAB39, PHPT1, AMPD1, NDEL1, GREB1L, DCN, SLA, HPX, CYP19A1, GLG1, NTRK2, EPHA4, ESPL1, HHEX, LCMT2, RPL18, VTN, RBP4, PNPLA7, DAPK1, XYLT1, TPM4, SSH2, SLC1A3, BAZ1B, CDK3, KIAA0319, GDF7, DHCR24, MDK, FGF23, SELENON, PPP1R10, MAP2K2, BCL7B, LTA, TYRO3, RPTOR, ERCC6, MSH3, RNF138, CPT1A, AQP5, NUP35, MTIF2, FXR1, FCN2, PPP1R9B, PTEN, MRPL49, CBFA2T3, GOLGA6D, WNT3A, PPP2R3B, ZNHIT1, SKP1, BCL3, CLTRN, CENPC, CLVS2, BCHE, IFT172, CDH6, CPEB3, THBS1, NPR1, NCMAP, TEK, DDIT4, ELP3, EPB41L5, FFAR1, LRRC61, CEP43, NR0B1, HIPK2, SLC26A6, PTN, DNAJC19, SDHC, BDKRB1, SLC25A1, WHRN, TAF6L, NDUFS3, ATG3, MEF2D, NOD2, PLEKHH2, TERF2, FGF2, BAD, HTR2A, MRPS24, MTHFR, SMARCA1, CLU, FYCO1, SRI, SGIP1, GRIN2A, BMP10, ZNF804A, FAM107A, USP18, SMDT1, GBE1, C1S, GSPT1, ANAPC16, CUL3, MBOAT2, UBL4A, CD209, FZR1, CENATAC, CIDEC, CHSY1, SLC2A8, SP3, CTNNA1, CD86, NEDD9, HNMT, HES7, IGFBP5, UCP2, KCNMB3, ZNF365, CXCL10, PEA15, GRIA3, PSAT1, H2AX, C2CD5, PRKN, AGK, SQSTM1, STAC, SI, CTNS, CD200, BDKRB2, RUBCNL, CLCN5, INS, NRDE2, NR1H4, KCNN4, REXO4, BMPR1B, CATSPERT, SRSF3, GCH1, CPTP, M6PR, UCN, ADRB3, TYROBP, SEMA6B, ATP5MG, ATAT1, DHDDS, AGXT2, FOXP1, GPR17, S100A14, C1QBP, CFAP47, IPPK, CLASP1, CXCL5, NR2E3, CREB3L3, NFKBIZ, KCNJ2, LARGE1, ESCO1, CNKSR2, POU4F2, SNRNP25, RAB8B, EPG5, ATP8A2, OR12D3, HSPA1B, CDKN2A, KANK1, GBGT1, SNX18, NUDT18, EDN3, SOX4, GRIA2, PLEKHF1, HPN, SLC39A12, KIF5B, KCNJ5, TRARG1, NPAS4, CCNY, CYP2B6, IFT57, CASR, USP2, MEN1, HOXC10, PWP1, METTL15, H4C8, FECH, ANTXR1, MINDY2, BTN3A3, WNT5A, TAF7L, SEMA4F, SLC6A6, FDPS, FER, SLC9A3, CAPN6, TRIM22, PYDC2, ARL8B, PCSK5, TRAPPC2L, HACL1, LONRF1, GNA13, TLR6, CTHRC1, RAD52, SPI1, FLVCR1, PRTN3, ERCC6L2, PDE6G, INSIG2, ARHGAP29, CEP57, TGFB1, BBS7, TUBB4B, LIMK1, USP17L10, HOXA13, CDK10, RUNX2, CD4, SYCP2L, CTSA, RARA, MAPT, PTH1R, THBD, SYF2, CYP51A1, CBLL1, SLC2A4, APOL3, FCER1G, H3-3A, NLGN1, SNRPD3, PPARG, GDF5, CYP4F8, STARD5, GPAT3, TLR3, FRAT1, ATF2, SEC61B, GPR3, SIK1, TAL2, RPSA, RHPN1, ATP6V0E2, CPEB2, PNPLA2, RPLP0, SMCR8, VPS4A, DLG1, FBXL13, TENT4B, HLA-DRA, SLC7A10, GP1BB, CTSB, FAM3B, FAN1, MAPK14, CRP, BCL2L2, CASP2, DLG4, ATP6V1A, CNNM2, GPR15LG, KEL, CDKN1C, PSMD6, CHRNA1, TXK, NHP2, CLDN1, BTK, HGF, HCFC1, QTRT1, GNRH1, ICAM5, FLNC, HTR3D, TBCE, TEX264, TYW5, KHDRBS1, RP1, CDK2, SLC24A5, COX8C, UNC13A, PIK3R4, KCNB1, TAF4B, EREG, CTCF, CRIM1, SNRNP200, PRKCD, PI4K2B, VPS13C, OR14K1, CAPZB, BMAL1, KLHL25, MED8, NCKAP1L, COLEC10, MYH10, MGST2, IMP3, GUSB, CACNA1H, ATP5MC1, TAF11, GATA4, CDK6, BTG1, VCAM1, AKT2, HACE1, PTGFR, ATRN, AQP11, AVP, EPHB2, DCHS1, MPL, CAPG, MCM5, GPR88, HMGB1, CCL5, CCDC154, PTPRC, DMAP1, SREBF2, CORO1B, MAP3K12, MMS19, PHB1, SLC9A1, ITGA2, HRH1, FCGR2B, GLRA1, SMYD2, ARHGAP5, HSP90AA1, VEGFC, CLIP3, MCHR1, TEN1, BMP2, APC, GOLGA2, FFAR2, GPR119, TRPV2, SPRR2B, BIRC7, BRD1, ATP6V0B, AP3D1, WDR75, GPD1L, PINK1, NLGN3, MMP13, MRPL48, PDGFRA, TGFB2, PRKAR1B, ENY2, TMEM100, ID2, AKR1C3, NEDD4L, KDM1A, VCP, NDC1, KRAS, AMIGO1, ATIC, PHF10, PFDN2, NT5C3B, ASCC3, SCYL2, EDNRA, BBOF1, KRIT1, PTPRS, CLN3, AREL1, CAMK2D, TEAD1, IFRD1, RAB23, PAIP1, SERBP1, KIT, PPP1R3F, IL2, PIGM, CAMKK2, PPP3R2, AVPR1A, MAD2L2, CRADD, CCND2, MARCHF7, SPINK14, RIMS4, FRS2, MDC1, CHRM2, KLRC2, MAP3K4, EPO, H3C8, BCL2L1, FBLN5, PDGFA, LEP, BATF2, PTCH1, LPAR1, CATSPERZ, SLC35B2, CEP295, NUMA1, NPC1L1, SFRP2, FLNA, EXOSC9, DPM1, MRE11, CRY2, NR4A1, EPHA7, ARHGEF10, MYBL1, WFS1, KIR2DL4, SUN1, BRAT1, AZGP1, CDC16, GHRL, IFNL1, NMB, DRD2, KRT17, ROPN1B, KCNJ18, DSP, SRC, EP300, PLA2G4A, MT-ND4, EIF4EBP2, PRDM1, ATF3, SLC10A3, YWHAZ, PDCD6, ARAP1, GNG11, PFN2, TMC8, CHMP6, GFRA1, ACSM2A, GATAD2A, BIN2, PODXL, NXF2, NDUFS7, RPS6, CRK, WLS, ULBP2, GSTM2, STX17, IL23R, ENAH, CCR9, MINDY4, MMP16, ATXN7L3, PRKCG, INTU, ARRDC4, CAV1, SCN2B, AGPAT4, LGMN, TRIP13, NAT10, CLDN8, GTPBP1, SNRPD1, CAST, SIRT4, JAG1, HAUS3, KRT75, NDUFA1, KCNMB4, SMAD3, SERP1, RGS2, ZFP36, CBX8, LZTS1, RAB35, PPM1D, SPN, KAT14, FANCG, DCAF1, TRIM23, OSR1, RANBP3L, PROX1, THNSL2, LRRC26, IFNAR2, SLC8A1, TINF2, CCN3, EIF5, HTRA2, CETN1, RBM25, NKX3-1, ZPBP2, HPGD, FGF10, RANBP17, DLG3, IRS2, NLGN4X, HEY2, CHP2, DTX3L, NPHS1, PHF8, BSN, HIKESHI, DNLZ, EFNA2, NOS2, MFSD6, KRT85, NPY5R, ATG7, CHMP4A, LRP5, UCP3, SYT12, L1CAM, GCG, GBF1, ITGB1BP1, HOMER1, AP4S1, LMOD1, PET100, PDGFC, FTCD, TAPBP, OPRK1, P2RX1, ARMC10, MYOD1, BECN1, ARHGEF5, LDB1, NPLOC4, CFDP1, RBMY1F, KMT2A, CWC22, SHMT1, UBXN1, PDLIM1, C10orf71, WDR74, MCM7, CD180, APELA, RNF220, BSG, ZP1, CKLF, MYD88, KDM2B, SATB2, RRP8, LAMTOR4, NPY, ARHGAP4, CASP1, HSPA1A, RASSF10, FTSJ3, CRYBA1, GLS2, ATP13A2, ERAP1, LMOD2, CDK5, PIM1, CAMK2N1, AP2A2, CDC73, CHMP5, TNNT3, TTBK2, RAB32, FEN1, PUS1, CCPG1, KAT2B, GPM6B, CDK20, RPS3, OR5M1, TFRC, PIH1D1, NEK10, VDAC2, MMAB, ALPL, MAPK8, SIRT3, DEFB127, DICER1, H4C5, EPS8L1, E2F7, DSTYK, POGLUT1, CTNNBIP1, PTPN6, INPP5F, RPS8, INO80B, BTN2A1, ZFPM1, SLC22A2, PDLIM5, CARTPT, EGFL6, SLIT2, CORIN, DDHD2, COL27A1, NOS1, MANEA, EDNRB, GGA3, GLRB, STXBP1, USH2A, PPP4R3B, GADD45A, BCL11A, F2R, SGTA, NCBP1, LAMP1, IHO1, KCNK4, GPR84, VMA21, TMEM106B, CNGA3, DDAH1, RASL11B, DLL3, FGF7, IQGAP1, NDUFS2, ATP5MC2, RTP4, B4GALNT1, PI16, OPN1MW, B4GALT6, CNOT12, ZBTB16, FLCN, GSK3B, ELAPOR1, PDK3, RALA, TBX6, EDN2, CHAF1B, CD274, MYF5, SPIDR, EXTL3, STAP1, AP1S3, NET1, LGALS16, SNRNP70, IDH1, PDHB, PLA2G5, LEF1, ERBB3, KRT71, TP53BP1, CLTCL1, CYP4A11, SUFU, LAMA5, IL1A, PIWIL4, ATRX, CFAP70, LIN7B, CHRNA9, PPARGC1B, PML, DNM2, NUCB2, CD300A, FADD, HUWE1, SCRIB, RB1CC1, FABP4, RIPOR2, KCNH1, IMPG1, TNNI1, CXCL11, FZD5, MFSD2A, CLEC12B, GDF9, MDM4, AXIN1, CDK5RAP3, BRAF, TYMP, PLCB1, PDCD4, C2CD3, PRKD1, MAP9, GRM1, APP, CD74, MPC2, RPS6KB1, RPE, AK2, LZTFL1, SLC1A1, DDX50, BMERB1, BORCS6, RAD23A, ARFGAP3, CEP131, BAZ1A, STC1, ODF2L, CLPTM1L, XKR7, BMP7, RAPSN, APOC1, IMPDH2, CTNND1, CDX2, NOX4, HSPE1, SPECC1, L3MBTL3, KCNK5, SNAI1, PTGS2, SLC6A20, NQO1, GAL3ST1, RTN4R, MKI67, USP17L20, DMD, CBR1, ANO2, CAT, TBX3, BCL6, TJP1, FLT3, HTATSF1, ATP6V1G2, BHMT2, ZNF800, YARS1, SEMA3C, SMARCA4, COQ4, BLTP1, TSC22D4, NALF2, VNN2, CHMP4B, GLI1, OPN1MW2, XCL2, PIGO, DDB2, CHMP1B, NUP37, PRKCQ, KCNA1, SNX4, LBH, DAXX, SIRT2, EHMT1, ASB5, ATP4B, RIC1, ATP8B4, SLC39A13, DOCK7, SYPL2, COXFA4, NPEPPS, GCDH, TBKBP1, SLC25A17, APOD, REEP3, ASCL1, DNAJC27, CCL4, SKI, TNFSF4, PCGF6, FBP1, EFL1, CHPF, TRIOBP, NRDC, BOLA3, CIDEB, CYP4X1, DEFA5, TNFRSF21, ADH7, KIF26B, KCNJ9, ANXA1, TRAF6, DCTN4, SH3RF1, DENND4C, KATNA1, PPARA, LRRC8A, CHP1, BST2, CPB2, CIZ1, WNT10B, CITED1, STAT5A, MT-ND3, TNNI3, BNIP3, MYO1E, CD44, ACSL3, SGK1, EMP2, CCT5, B3GALT6, TERT, PAFAH1B1, CENPA, TACR1, PHLDB2, ARL13B, PTPRA, MTTP, ZAP70, DERA, IGSF8, PEMT, CAVIN3, IRS1, MSL3B, ERLIN2, USP15, SLC38A5, CLECL1, ZFYVE19, ALOX12B, ENPP3, EPS8, CLIC4, TP53, NHEJ1, OPA1, SNW1, KCNH2, CACNG3, CCR10, NECTIN2, PNP, WDR24, TAF9, LAMP5, HNRNPC, CHMP7, SHOC2, DDI1, CTSK, FOXE3, ITPR2, CORO1A, KCNS1, SEMA6A, CDC42BPA, RELL2, NDUFA7, C12orf57, HAUS7, CDC123, TBC1D14, TIMM10, IPO7, RARRES2, MAP1LC3C, CLEC6A, HMGA2, MUL1, TPRG1L, EXOC3L1, CNTNAP2, BAX, PRIMPOL, NR1D1, LEPROT, EXOC6, CDH9, NEURL1, EIF2AK2, NSG2, PRKCI, HRAS, POPDC1, GABRG3, MAP3K20, RHOT2, FOSL2, IQGAP3, TRPV1, IL2RB, GGTLC1, CBLN2, P2RX2, DENND1C, INPP5E, TMEM38B, TCTN1, AP1G1, COL25A1, GJA1, OCA2, IRAK1, INSR, CRTAP, SLC2A5, APC2, IFNA21, MYH7, MAP2K6, DDR2, DYNC1LI1, MITF, TEAD2, CACNA1I, ZNF536, CLN6, PRMT3, DNAJC30, MRPL58, VAMP7, SLC39A10, CALHM1, CPAP, RIPPLY1, BLID, CEP126, DAPK2, HEXIM1, HAUS4, BRCA1, SRSF6, E2F1, RYK, UBXN2A, MLH1, RASGRP1, ITGA6, SHTN1, ARHGEF28, DYNC1I1, DCK, NHERF1, AKR1C2, PPP1R8, MAPRE1, ITGA1, VPS4B, NDNF, ALOX5, MAVS, PRKD3, HES5, PAX6, FOXH1, KCND2, CTSH, HSPA8, PCSK9, SDC4, TF, WIPI2, PRDM14, BTRC, CD3E, STK3, ASCL2, ARMC5, CTAGE8, H3C4, P2RY11, ATP1B3, BATF, ALAD, ATP13A4, GOLGA8S, FGF8, FGF9, PPP1R3C, SCN1B, PARK7, EIF4H, ERN1, APBB1, PPP2R5D, ARHGEF19, AP5S1, PTK2, EXOSC3, FLOT1, POLG, FES, GPT, PIPOX, EFHC1, GAS1, CADM4, ASB4, TIPRL, CREBBP, HIVEP1, PSEN1, PHIP, ACSBG1, PLA2G2C, CLASP2, NT5E, DRD4, BTN2A2, JAK2, EHD4, RASIP1, CASP8, CACNB3, GRIN2D, ZNF689, DRD1, CLK4, ELN, TSPEAR, CDON, ERCC4, SYT2, EFNB2, CEMIP, ARFGEF1, CCL2, FMR1, ALDH3B2, RPL5, MSX1, LOXHD1, ATP1B2, CLOCK, HTRA1, FERMT2, NFAM1, AXIN2, SNAI2, RSPO2, CHST13, FABP5, ATP12A, DRAXIN, INSC, CACNB4, MEIOC, GNB3, TMOD3, OGDH, C9orf72, FGR, NTN1, HIP1R, COL17A1, TSKU, RGCC, CREB1, AVEN, SIRT1, RNMT, RAD9A, SV2B, CHID1, OAS1, HLA-F, GRIA1, PLPPR4, DCLRE1C, PTGDR2, PIK3CG, CD83, PLCXD1, STXBP2, HS3ST3B1, CC2D2A, VEGFA, GIPC1, NGFR, PTPN2, NDUFB3, DHX36, NOVA1, PLD6, RAPGEF2, METTL14, CACNB1, DGKQ, TOPORS, SCN3A, CHI3L1, DOCK8, PLA2R1, ARL5C, HAP1, MLYCD, TRAM2, ARRB1, BAG5, CD99, TAB2, FGFBP1, ARHGAP35, RAB31, KCNA2, DES, OMD, ZDHHC8, NEIL1, PPP1R3D, PIGY, CYP2C18, LAMTOR2, CPA4, CMTM6, TDO2, TET2, DHX8, CFAP65, HOXD9, SCN11A, DDIT3, OXA1L, FANCA, IGSF5, SCARF1, TPM3, TMEM175, ATXN3L, MOGAT3, HIP1, ARSB, HDHD5, LGALS9, STXBP3, CTNNBL1, PROM1, UMPS, LEPR, SEMA3D, CGAS, HACD1, CYP8B1, RAB3D, ATP2C1, UBE2J2, FKBP1B, IL17A, FZD4, CCKAR, NIPBL, CDC42, CHRNA7, MAP3K11, CBFA2T2, NR3C1, CHST4, ANAPC15, BOK, VPS35, FZD1, KLK1, BRCA2, DCST1, ATG2A, INMT, HRG, APPL2, THRAP3, IRF2BP1, CD68, SLC44A3, KCNA7, JAK3, APOA5, PRMT1, GATA2, IL12A, C1QA, PEAK1

Column: peerj-13-20467-s006.xlsx-c5_go_v2023_2_Hs_symbols-Unnamed_75
Genes (1794): NDC1, C11orf65, G6PC3, MMUT, ANGPT2, GSTM4, CCR7, RPS6KB2, CAMSAP2, HEBP2, EIF4ENIF1, MYH6, SYK, MAP3K12, RAD54L, MYH10, MSH6, PGP, DUSP2, TPI1, ATP5MGL, ROBO1, RXFP3, RHOC, CDC42EP1, CALML3, GATA3, SCAMP3, SLC6A3, GNB4, PMF1, NBR1, DCAF17, CARMIL2, CAPN10, PPP1CB, FOXM1, CHRD, UPB1, CRYBA2, SDCBP2, PLSCR3, MITF, SYT11, SKA2, THPO, CAD, S100A13, IFT74, MAP3K13, PTK2B, COL28A1, DGLUCY, GPR15, FMOD, PIGC, LSM8, GAA, HIKESHI, SMAD1, NFKB1, SNX30, SMARCC1, BIRC2, ZP2, CSNK1G2, BAIAP2, SPTA1, AP2M1, NUMB, CASS4, RBP1, NRG3, PPP2R5A, NODAL, PTPN1, ARF6, WDR62, DTX1, CGRRF1, AGO3, AQP11, CDK9, MFSD8, BTBD9, PRPF40A, MCM8, WFDC1, MCRS1, EPHB2, DISP1, SPINT1, BDKRB2, IMMT, CCAR1, SRI, CLDN4, MYO5B, HOXD10, PAK3, AP3B1, CNST, NOS1, USP9X, TERT, GDI1, VEGFA, ARPC1A, RPS8, OAT, CCR6, CXCR4, CNKSR2, SETD1A, HRG, CIT, ZFAND5, IGF2, CBLIF, TCIRG1, SMO, SMOC2, FMR1, GHRL, NOL6, CAV1, TBXT, CAMK2D, LDB2, CD40LG, MYB, BRAF, ASPM, MAPK3, RIPPLY2, FES, KATNAL1, DGAT1, NMUR1, BAG6, ITCH, PTEN, PTPRC, OXA1L, SALL4, GLI3, APH1A, TTBK1, OPN1MW2, HOMER2, EPPK1, RAP2A, CNNM2, ENKUR, SLC6A11, TOP2A, KCNQ1, RGS2, SELENOS, TMEM108, TBX19, NPC1, RFX2, LRRN4, NLGN1, EHMT2, STOML2, NOG, NKD2, MACF1, C3orf62, ANO3, GNPDA1, AP2A1, PRPF19, SPRED1, ZNF622, CD22, DHX9, KCNE2, HOXD9, SEMA4A, BCL6B, SLAMF8, NUMA1, ANK3, LRRK2, PPIB, PET117, ALPL, ZNF205, EPHA2, FGFR1, SMPD4, HOXA9, RAB23, NDC80, CORO2A, EPDR1, BMP7, TWSG1, BCL11A, CLDN1, EZH2, SLC9A1, RAPGEF3, STXBP4, CARMIL1, NDUFS3, GJB2, EPS8, LEPROT, NSUN2, IRAK3, GLRA1, SSB, LONRF2, MAGEA3, BNC1, APOBEC3C, TESK2, IL3, IK, APPL2, TRAF3, KLRC3, CTNND2, CD70, NIBAN2, ATAD2B, FAM161A, ELP4, GLE1, CLASP2, INO80C, RSPO3, FCN1, CADM4, GABRQ, MYL11, OGDH, DDX5, MGST3, ZACN, EPGN, HACD3, PDE1A, FANCB, SLC25A18, CSNK1A1, CNTN2, SHARPIN, EXOC5, CAV3, ATP6V1B1, P2RY12, RPL23, KRTAP3-3, PFDN4, CCNA2, GRIN2B, SLC18A1, CHMP4C, SCNN1B, PLK2, GRIP2, CFAP73, SLC6A17, VSNL1, MAPKAPK2, ZBTB16, CX3CL1, SV2C, BSPRY, ASCL1, GRIPAP1, ATP1A4, RGS1, MASTL, ADIPOQ, GRIN3A, HCLS1, CALM1, KCNJ3, RUVBL1, ATP6V1B2, CENPI, ARG2, FADS1, AP3D1, ITGA9, FGF9, EXOC3, GEM, SMARCA2, DMPK, ARSB, DEFA6, EIF4G2, HDAC9, HIP1, PUS10, TFAP4, RP1L1, GUCY1A1, CASK, KLF15, PPP1R3G, ARX, CAMKV, GAD1, WDR6, MYBBP1A, GOLGA8A, C19orf33, ISY1, FGF1, HACD2, ANKRD1, NCMAP, SYCP3, FRMD3, IL20, MAPT, TPM4, LIPF, PGR, TWF1, DHX37, BTG2, HYAL1, PLRG1, NDUFS4, TBC1D19, PTHLH, GRIN1, LAMTOR5, CNNM4, FNDC3A, FOXI1, KCNIP4, MCM6, CORO2B, BCL2L1, FPR2, NAGLU, PRKACA, B4GALT2, KLF2, CDKN2B, MDFIC, RARA, ERMP1, BIN3, CDK4, FKBP1C, NFATC2, GRIA2, MAP3K5, EIF5B, RELA, APELA, HLA-DRB1, NRDE2, BCAM, PRXL2A, ARFIP1, ARHGDIB, ARHGEF15, ALG13, CPT1B, EIF4EBP1, ATG2A, DAPL1, BECN1, TAF8, VMP1, BMP2, SEMA6C, PTN, KDM2B, LYZL1, KIF24, LYG1, CPTP, ATP13A5, SPRY1, GABRR1, CFAP100, IGSF21, UNC45B, PPARD, DDIT3, GGA1, IFNA4, NR4A2, SNTA1, CRTAM, STIM2, MED9, NINJ1, ARHGEF6, SEMA6B, HLA-DPA1, GGPS1, NAT14, P4HB, TUB, IKZF1, FOXF1, CNIH1, CHST7, SUPV3L1, ARL6, APC, TAFAZZIN, SLC22A5, WNT11, FMO3, CAMK1, ATP1A2, MRPL9, TRIM24, CXCR2, RAB8B, ARID4A, ESCO2, FGFR2, CCAR2, DENND2B, CCL7, CCNL2, C1QC, MTIF3, CD3E, HADH, PPP1R15A, CACNA1S, CWC25, COL3A1, NXF2B, DTNBP1, B4GAT1, GFRA2, SACK1D, ATOH1, XYLT2, FBN2, ITPKA, NOTCH3, IL20RB, GHSR, UNC13A, DGKH, GPM6A, BCL2L11, ARHGAP30, CACTIN, NR1H4, PLCG2, ARSD, NEDD4, BAX, CDK5RAP1, SLC10A1, JARID2, KCNMB4, CDK2, NCS1, SMAD4, CLPS, CXCL11, NR2F6, SAMD8, NDUFS8, ARHGAP42, SNRPA, AXIN1, DRAM2, DUSP26, STC1, SLC3A2, DLG5, RPL18A, CABP4, MS4A1, LGMN, MMP17, BGLAP, CYP4V2, VAPA, GPR183, HAPLN1, SEMA4G, CYBB, NLRX1, ATP5IF1, APP, FYN, RUNX1, STIL, CHMP7, C2, GAL3ST2, TMOD1, F3, TNFAIP3, LGALS9C, EGLN2, IDH2, OR14L1, EFNB3, CCN2, CYP4F12, SCAF8, XBP1, F2, WNT7A, FRAT2, KCNK2, DCP1A, DOCK7, KCTD13, CEP131, ELK4, CLEC7A, ILDR2, TIRAP, PTPN22, DTX3L, CPS1, CBLC, CD8A, RHOA, NUDT21, SLC22A4, AQP12A, TAB3, C8orf44-SGK3, TBX2, STAT3, PLIN2, SLC25A10, KCNK6, SLC1A6, EIF2AK3, ELMO1, ATP2B4, PSMD7, SNAI2, ATAT1, GBX2, HAUS8, GNG12, NFKBIZ, SCN3A, STAP1, PLCXD2, TBP, IRS2, RANGRF, MED23, ERN1, PSMD10, NTAN1, IL18, IDS, CFAP69, ATG4A, MAP1B, SIX1, PRORP, AP2B1, RIPOR2, RTN4RL1, P2RX3, MICOS10-NBL1, CAAP1, FADS2, EDN1, MKKS, NDST1, CYP4Z1, MKLN1, MYOC, RFNG, DAGLB, FGR, SYCE1, CHD4, AMPD2, KLK5, ARR3, CLASP1, MEIOSIN, DPM2, GGT1, HIC2, CLDN7, UCP1, RET, GIT1, CLBA1, BCAN, NAGK, POLG2, HIF1A, DYNC2H1, NAIP, CIB1, RPL10, ISL1, ATP6V1G3, KLK10, CHD3, CUX2, PRNP, ACSM2B, ATP6V1A, CTSC, HSPA5, GRIA3, ARC, CCNB2, ERAS, GPC3, RNF168, ID1, CSNK2A2, MYMK, WNT5A, RNF180, EIF5, STXBP5, KDM1A, RPS15, CXCL12, RARRES2, COPB1, SERPINB5, CST7, CNKSR1, KRT76, GRN, MET, LANCL2, CD81, GDPD5, SEMA3D, FLNA, GSPT2, MEN1, EGR3, C1QTNF1, STAC3, ZDHHC1, BSN, DYNC1LI1, INSRR, DDRGK1, NRXN1, HSD17B11, LEP, CAPN3, CACNG4, HOGA1, PLK1, ACSM4, ITGB1BP1, BRPF3, LRP2, H3-3B, FCN3, SLC27A2, RAC1, KAT5, CBLN3, C1QA, ARHGEF10L, KCNA3, PVR, IL2RA, CD79B, GBP1, RHOJ, CCND3, CLEC4G, SLC1A2, CXCL13, IRGM, IL21, TACR2, FANCD2, ATF4, DDR1, MAD1L1, CAMK2A, CACNA1I, GPAA1, MSH2, DDX23, B4GALT1, CCRL2, EXD2, TMEM106A, NUDT19, ARHGEF26, ITGA2, ITGB6, CBL, MYOG, CWC15, MICB, CORO1A, PIEZO1, INPP5F, LIN28A, PDGFB, NOP10, CACNB2, FGF8, LEPROTL1, FZD5, LAG3, KCNB1, STX17, MTTP, GPR27, BLZF1, PGAP1, AURKA, PROX1, SLC40A1, RPL26, LGALS9, DYNC1I2, DNALI1, NMT2, KIF26B, SLC8A1, TENT2, BDNF, RPEL1, CCDC186, DPY19L1, NMB, SH3BP1, ASAH1, IER3, INCENP, NEFL, GPX1, CLIC1, LHB, GATA1, PLD6, CDC42BPB, DHFR, DAXX, VPS35, SPINK2, ANKRD45, PI4KA, EXPH5, CHMP2A, DOCK8, SYT5, SOX8, PABPC1, PEMT, F11R, HMGA2, IQUB, STAC2, UNC93B1, LDB1, RPL39, ALOX15, ATG2B, SLC25A32, GJA1, IL4, CD4, TSPO, MIA3, SPHK1, RRAGA, NCKAP1L, CARD16, PABIR1, ATP6AP2, EXOSC4, FGG, TIMM10B, YIPF6, PSMC6, TASOR, SETBP1, MAP4K1, CHST14, IMPDH1, FXYD2, BIN1, QTRT2, PTPRD, TAF1, TRIP6, PLS1, GRB2, NOS1AP, RILP, HOXD13, METTL15, H3C1, BMP6, CHRNA3, TTK, ITGB3, YWHAE, COPS5, ERBB4, CCL11, CYP2A6, ZFPM2, CETN2, EPB42, CHRNB2, AVPR1B, PIK3R1, IRAK4, BABAM2, REEP4, GAR1, PDCD5, CAPZA2, RAB34, CHRNA10, ACSL4, HSPA8, GEN1, ANAPC16, CCBE1, KCNJ2, MYC, OR13A1, PTCH1, BRD7, TOM1, LMAN1, CD200R1, PPARGC1B, TLR2, SLC4A4, NCSTN, TRPM4, EMC6, SLC44A2, HSPD1, APCDD1, CYP46A1, PIWIL1, IFITM3, CSN2, CYFIP1, TENT4B, MIB2, AP5B1, PSMC4, TGFB2, ASB11, PML, KRT72, MRPL50, IQSEC2, EEF2K, NCOR1, AKR1C3, GPER1, KRT86, CD180, FSCN1, GNA14, HNRNPU, CRY1, UNC13B, IFIT5, RC3H1, CCDC15, AURKB, TYW1, HAUS4, CLN3, AGPAT5, MLXIPL, PLA2G1B, PLA2G2E, ALDH8A1, CEP97, PITPNM1, BRINP1, B3GALT9, RPTOR, BUB3, CHODL, HRAS, DLD, SCN10A, BBS4, FBXO21, MECP2, PRKG1, DLL4, TARDBP, APOM, OXSR1, ANG, EDNRA, BANK1, PRKAA1, TRAPPC3, COBL, ILDR1, P2RX4, IL1RAPL1, CDH11, SDHD, NDUFB5, TSG101, BHMT2, ASH2L, GCNT1, IL4I1, PDE6H, TNNI3, BRCA1, ACSBG2, GSN, NR2F2, LGALS3, LAMTOR3, MAPK1, NDUFA8, SLC11A1, PDK4, ZNF683, ITPR3, ANGPTL3, XG, CD74, SAMD1, REXO5, ANTXR2, ORM2, ATIC, TONSL, FUT7, KCNH3, CLIC2, FXR2, DOCK9, CYP4A22, BEND6, ATF2, PP2D1, TWIST1, RETN, TLR9, HTRA2, ENAM, PTPN11, CXCL17, CDKN1A, EXT1, KCNK1, MME, CSF1, GGH, BORA, HAP1, PTK6, ITGA2B, KHDC3L, SSH3, RBMY1J, PPARA, EXOC6B, CYP7A1, BCL7B, MDK, C9orf72, SOD2, APLN, MLST8, ITGAV, PKMYT1, NFATC4, HSPA1B, IFT38, TYK2, CCL3, CHUK, CACNG2, SNX6, GP5, LMBR1, COL1A1, FHOD1, CASP10, MT-ND4, CD276, RPS9, CASP3, CNGB1, RPS6KA2, PARP1, LHX1, IGDCC3, IARS1, ANKRD13C, CYB561A3, KCNC2, PYCARD, TRMT10B, CENPE, COMP, LIN7C, CPA5, THOC1, TNKS, FIGNL1, LCP1, ING1, SDE2, TRIM28, SNCA, SLC44A4, TRIM11, FNIP1, HTR3E, MMACHC, CEP350, CPNE9, AIMP1, PPP3CA, SMARCB1, ETFA, FLNB, SARM1, OXTR, GLUD1, KIF20B, RANBP2, HAVCR2, IRF2BP2, PRKAG2, CHRNA7, SH3GL2, LIF, CHEK1, COL18A1, PRPH2, H3C6, CLIP1, FOLR1, SIRT4, CDK5, GZMB, DYNC1H1, CD86, MTX1, SLC5A5, DOCK2, PPP3CB, ATP1A1, HSPA9, FLCN, GNG4, PTK2, ISCU, ALDH18A1, EPS8L2, PITX3, DYNC1LI2, LZTS3, DNAI1, GATA5, CLVS1, AVPR1A, FARP1, ASAP3, CLTRN, VPS13D, RPSA2, CD99L2, HAUS5, SCIMP, PRKN, PARL, BTN3A1, NDUFA10, CR1, FEZF2, RAD23B, MRPS25, THBS1, CNR1, GPR155, CPEB3, CBFB, CTLA4, LARS1, SLC35H1, MMP14, CORO1B, WARS1, TET3, HTR1B, IL10, TRMT11, IGF1R, HSPB1, SLF2, AK3, WDR45, PRDX1, DNAJA3, NCF1, TP53, BPGM, PCSK5, BUB1, TBC1D17, MAPK8, AQP3, JUP, FURIN, GDF6, INHA, NUP42, ATP6V0C, CLTCL1, FGF13, BCL7C, PPP2CA, BAG5, DRD4, DAP, PSD, LYN, MANEAL, P2RX1, PIP, BTD, USP19, HES5, SOSTDC1, C12orf57, KIT, ATRAID, CYP2C8, SCIN, SEMA3E, ATP2A2, DHX38, CTAGE9, INO80B, SEC16A, CEP295NL, CLNK, BABAM1, CBR1, HMGB1, MMS22L, DCTN1, MAPKAP1, DMC1, APC2, HSPE1, EIPR1, EIF4G1, CREB1, TICAM1, PHB2, RHPN2, GPAT4, AVP, RTP5, HNRNPD, FRZB, TBX18, DLL1, FFAR4, SRXN1, ORMDL1, CD46, DDX3X, ESR1, OXSM, SLC45A3, CEACAM1, PPFIA2, ARFGEF1, CRMP1, STT3B, PCK1, AMHR2, FOS, SLC38A1, NRP1, LIMK1, EIF1AX, ATAD1, TBL1X, GNA11, KCNS2, EML2, SKI, APBB1, SLC6A4, VPS26C, CORO1C, SH3RF2, CDHR2, IL18R1, GPNMB, TTC8, GPHRB, HASPIN, SLC1A1, HTR2A, RBPMS, TNF, AXIN2, H4C9, EXOC3L2, RAB3GAP1, FAM3D, CDK5RAP2, IGF1, MEGF8, CSNK2B, CHMP6, NUP54, ATRX, ARHGEF3, EDF1, BTK, PC, LAMA1, BCL6, OFD1, DLG4, BCL2, SALL1, UGT1A7, SLC1A4, ATOH8, HSP90AB1, MTHFD1, MEIG1, MARCKS, PARK7, IFT140, P2RX2, CTNNBIP1, SRA1, C1QB, PAX2, PIGP, GPR149, ARL8B, ATG4B, HNRNPA0, GRM5, CHMP4B, CFAP96, PID1, KMT2E, RBBP4, CDKN2D, ASCL3, PDE4D, CITED2, CFAP54, CDKN1B, PPT1, TRAF3IP2, NCK1, DKK1, DDA1, CHRNG, NAA60, FOXP3, GPR174, CACNB4, KBTBD8, ATP5MC2, CYP4A11, ATP11A, RNASE2, NR2F1, ATF7IP, HAT1, STXBP3, SNRPE, IMP4, DLG1, IL17F, NOVA2, TLR4, RAB43, LRRC38, SENP2, OPN1MW3, LARP1, HIRA, GRIK2, MKS1, INTU, EFEMP1, P3H1, SLC39A14, MED12, EGFLAM, PRKAR2A, CREBBP, CTPS1, HSP90AA1, NGFR, CLU, PDYN, USP20, APOE, CAPN7, TALDO1, NFIA, CPHXL, MRNIP, ZDHHC6, PIGN, ATP5PF, OR5M10, MYOT, RDX, IQCB1, CD300LF, SLC6A5, MAEL, CAPN2, GCC2, PRKCG, UFL1, SERPINF1, ENGASE, SHMT2, TYW2, ISYNA1, DNAJC5, CCL5, CEP15, TAOK1, HIPK3, CDC16, CDK11A, ERBIN, EFHB, SORT1, PHF20, GREM1, LMOD3, FASTK, CXCR3, GCG, FOXF2, KBTBD13, TAF5, FBXO32, SNX1, GLI2, MYD88, PKD2, CKAP5, ENPP7, CNR2, PHYH, PAK1, MARF1, JAK1, USP17L21, ARPC1B, IFT122, MAP4, NKAP, LHX8, ULBP1, APOLD1, S100A14, WNK4, SPIRE1, IQCF1, KCNJ6, CDH4, CARTPT, NIPBL, IL10RA, SPHK2, BZW2, DENND4C, LGALS9B, AKAP12, ATP9A, SNRPD2, SLITRK1, CDH8, CCNE2, TGFB3, LMOD2, IL12B, TREX1, FZD1, PLEKHM1, STX4, HERPUD2, ARHGAP44, LILRB2, PPP1R7, PPP1R3D, CBLB, MAN2A1, CBR3, SPPL3, LTA, VEZT, FBXL2, FABP5, TUBB4A, CD226, ZIC3, BBS1, MEF2A, NPC2, CASQ1, MRPL49, CENPC, SIRT6, NUDT1, SLC7A11, FAM53A, COQ5, BTG1, SYT17, EEF1A2, DBNL, NOLC1, DNAJA1, KLHL40, THY1, OSR1, TWF2, SPI1, MACROH2A1, SMAD3, POGLUT2, CMKLR1, HLA-B, IGFBP2, ENOPH1, MCHR2, PTPRB, CTNNB1, RBM3, PLAUR, ATP5F1B, LTF, SUPT7L, RASSF5, PLP1, CYP1A1, SEPTIN5, C6, SPAAR, GLRB, CD83, GBF1, CHMP1B, OR10K1, TMOD4, GCAT, DEFB128, KLRC1, NPPC, NSG1, S100A12, TRIO, IAPP, HMGA1, RBPJ, ZNF346, CHRM3, HJV, FLRT2, U2AF1, SLC46A2, DMRT1, NR5A2, NPTX1, SIRT1, APH1B, HVCN1, SHLD3, TMTC4, BATF3, STX19, HLA-E, CD19, DRD1, SLC35B3, PAWR, MARVELD1, FOXA1, NIFK, AZU1, SRSF7, ULBP3, FGF18, PDHX, NOX4, GIP, APTX, RB1, KREMEN2, MGRN1, NRG1, HTATIP2, ATP7A, DNAH17, KAT2A, TNK2, SGK1, AKR1C4, APOA1, FUT1, PNKP, DHODH, CD109, IL1A, MED1, MDM2, CRLF3, SLC1A7, POR, GSTO1, FOSB, CCR2, OR10H1, CHD1, XKR8, COLEC11, CCN1, HDAC1, USP17L11, OSR2, RECQL5, SFRP1, ANPEP, CCDC93, KDR, RUBCNL, FFAR2, EREG, MIER1, SLMAP, PHLPP1, CTCFL, BMP5, AFG3L2, MYH11, MICA, PLN, AUTS2, ERAP2, CDHR3, SYT7, SERP2, TBX5, ATP5MC3, HTR2B, SEC24B, MTBP, SYT13, CCT6A, APIP, ATP5F1E, NDFIP1, KCNA7, UBE2L3, AGMAT, IFNB1, GOLGA8T, ARMH3, CTSG, NKX2-6, ASB9, PACC1, CEACAM5, NOS2, XRCC5, VAMP8, MRPS30, LONP2, APOH, TP73, AVPR2, LIPG, MAPK15, GTF2H1, THG1L, AOC1, BRSK1, LGI3, PRMT1, RUVBL2, GPT2, CDC20, SNX33, NPAS4, GSDMD, FER, ARHGAP5, BAZ2A, FCRL1, FBXW11, TF, ITGB1, BCL11B, UBQLN2, INSL6, CHIT1, MAPRE2, MLC1, CS, HLA-G, SMYD3, BMPR1A, BTBD10, CHST11, EGFR, CDK1, HNRNPA1L2, MRPS27, EXTL2, C2CD5, TEDC1, FNBP1L, ZNF706, CD160, SNAPIN, NOP53, DDI2, CHPF2, ANXA2, PENK, TESPA1, FAXDC2, OPRD1, LPAR3, TGFBR2, BRCC3, SCRIB, OPRK1, MALT1, RTN4R, METTL3, POFUT2, CSRP3, H4C6, RELN, PDLIM2, PIKFYVE, IGSF11, BMAL2, ARG1, ICOS, VPS4B, DAB2IP, CDC23, DNAAF19, CCN3, PRKCE, ANAPC2, STING1, CYRIB, TGFB1, DICER1, NPY5R, SRF, DAND5, GDF5, CYLD, GTF2E2, RABGEF1, TRDN, GLMN, PEF1, BBS2, LAPTM5, DDX51, ATP5F1A, DMTN, HUWE1, BORCS7, PRR7, GBA1, SHH, TMEM161B, IL2RG, RGS4, FBXL14, CD1D, CXCL6, KCNN1, SHBG, MERTK, LRRC8C, VHL, NF1, E2F8, GCGR, PROM2, SRC, CASP9, SECISBP2, CTCF, F2RL1, CAB39L, RAB35, SETD2, PNKD, HMOX1, APLNR, EDNRB, GGTLC2, NCBP2, STRA6, TBC1D15, CMPK1, SPRR2D, GRIA4, EPHA5, FAM162A, IHH, TMEM120A, PCSK9, ERRFI1, HEY1, HADHA, CDX4, HEXB, NDUFB6, EXOSC10, CPA1, PRAP1, STAT5B, NR1H2, GSK3A, NEIL2, CLCN6, EZR, OVOL1, HCN1, HGF, LAMB1, PLCB1, DEF8, SYT9, RBMS3, GCLM, CAPN1, RAB3A, CITED1, EXOSC2, NDUFB4, RAN, GLP1R, CTSL, GOSR2, PIK3CA, LCK, ERCC6L, SLC11A2, BTN2A2, VEGFD, MINDY4B, EFNA1
